Gene lists read by software from the paper's tables and supplementary files (Rummagene). Names were converted to human gene symbols, whatever the organism studied; row order is not kept.

Genes (9): C4A, C9, C7, C6, C2, SUPT20H, C5, C3, C12orf57
Column: MAKCollection-10-02-Doc046.nxml-Tab_3-Solution

Paper: PMC12443215
